Gene lists read by software from the paper's tables and supplementary files (Rummagene). Names were converted to human gene symbols, whatever the organism studied; row order is not kept.

Genes (10): PLAU, NOX4, HMOX1, CASP1, JUN, ICAM1, CTSS, MMP1, VCAM1, MMP9
Column: atm-09-10-866.nxml--Name
Caption: enriched. The top 10 genes in the network ranked by degrees are shown in **Table 2**  Top 10 nodes in the network ranked by degreeMMP9JUNICAM1VCAM1HMOX1CASP1PLAUMMP1CTSSNOX4

Paper: PMC8184492
